Source: Rummagene, which extracts columns of genes from supplementary tables. Genes are given as human symbols even where the study used another organism, and not in the table's order.

Genes (7): APOE, CLEC7A, GAPDH, P2RY12, PLCG2, TLR2, TREM2
Column: 12974_2025_3387_MOESM4_ESM.docx-0-Primers

Paper: PMC11881468
